Gene lists read by software from the paper's tables and supplementary files (Rummagene). Names were converted to human gene symbols, whatever the organism studied; row order is not kept.

Genes (98): PCNX2, SYT7, RPL15, PSMD7, PCDH17, NRXN3, MCM4, DEK, RPS12, HOXB5, ZFAND6, LAPTM4A, GALNS, SESN3, PRR12, SOX3, ANKZF1, EGFR, EEF1B2, GNPDA1, ZC3H12C, TMCO1, PPP2R2C, C1orf21, PACS2, SMOC1, RPL36A, SRRM2, MORF4L2, NUP214, INSIG1, RPS10, EDNRB, TOMM5, LAMTOR5, CHSY3, ERH, H4C3, RBP1, PCNA, MEST, LIX1, RPS24, BSN, TNRC6C, MAGOH, UQCRB, PLA2G3, MAN1A2, PTTG1, CEP57, TOR3A, AKR7L, RNF40, CENPQ, POU3F4, XKR6, CELF3, OGDH, RRM1, RPL9, LUC7L3, CUX1, RPL30, FGFBP3, PKIA, ZNF316, MNS1, ZNF235, TSPAN6, RECQL, LINGO1, S100A13, DOT1L, PRRG1, LRRC17, MT-ND6, RIMS2, PTPRS, VGF, TCEAL9, RFC3, BTBD19, STMN4, NUP107, APH1A, CCDC57, ZNF580, CETN3, ERO1B, CSE1L, MFAP1, NDUFB4, CPLX2, EIF4E, CHPF, PLXNA3, CCDC25
Column: 13287_2024_3818_MOESM1_ESM.xlsx-COMMON_dif_regulated-Id

Genes (68): SYT5, PPP2R2C, CUX1, MEST, LINGO1, ZC3H12C, ARCN1, EGFR, ATP8A2, PCNX2, PCDH17, ONECUT3, NOP2, ZNF580, SORCS2, CHPF, ZNF235, SYT7, FASN, HS3ST4, GPR153, CNN2, AKR7L, DTX1, LSG1, COL26A1, NUP214, TNC, NRXN3, PLXNA1, SYN1, RIMS2, SLC25A1, CPLX1, RNF40, SRRM2, OGDH, SPRY4, PACS2, CHLSN, CPLX2, BTBD19, VGF, XKR6, PRR12, PLXNA3, CELF3, MIDN, PTPRS, HPCAL4, SPRY1, DOT1L, NCOR2, TNS2, CHSY3, ONECUT2, TNRC6C, ERO1B, CCDC57, GRIN3A, SAMD1, SLC2A4RG, BSN, CHRNB4, ZNF316, HSPA5, GALNS, CHRNA4
Column: 13287_2024_3818_MOESM1_ESM.xlsx-BDNFvsAD_up-Id

Genes (111): NCAPG, MNS1, RPS12, MFAP1, CSE1L, LRRC17, ZFAND6, LIX1, NDUFB4, DBI, LIG1, RPS10, MAGOH, RAD51AP1, MT-ND6, EXOSC8, CDC45, EIF4E, LAMTOR5, TBC1D15, TSHZ1, FSD1L, CDC25A, MAN1A2, MORF4L2, EEF1B2, ATAD2, SLC38A2, ANKZF1, CASP8AP2, GRHPR, FRMD6, PSIP1, RPA3, RBP1, SKA2, CCDC25, PTGR1, ITGA1, TXNIP, SMOC1, TMCO1, PTTG1, RRM1, PLA2G3, FGFBP3, CEP57, EXOSC9, MT-ND4L, SOX3, ERH, APH1A, C1orf21, NUDT12, SLC1A3, SLF1, LUC7L3, RPL30, CENPQ, MED31, DEK, NUF2, NUP107, TSPAN6, BECN1, SLC9B2, NUP133, TSEN15, S100A13, UQCRB, PSMD7, UBXN4, GNPDA1, SNUPN, CREBL2, STMN4, PCNA, TOB1, TBL1XR1, TRMT2B, RPL9, IFTAP, TOR3A, STAG2, LAPTM4A, POU3F4, RPL36A, CKS1B, TOMM5, RFC3, PKIA, RPS24, TFDP2, CETN3, EDNRB, VPS35, RPL15, H4C3, RECQL, MDH1, TOP2A, RPL13A, CDK2, LPAR4, MCM4, TCEAL9, PRRG1, SESN3, HOXB5, PTMS, INSIG1
Column: 13287_2024_3818_MOESM1_ESM.xlsx-BDNFvsAD_down-Id

Genes (604): PTK7, ZC3H12C, MTSS2, MUC1, CEP170B, ZNF585A, MYO9B, CYLD, CAMTA1, TIAM1, KLF7, MTSS1, EZH1, USP4, GTPBP1, RIMS2, EBLN2, GTSE1, LNPEP, SLC44A5, LTBP1, ADGRB3, KAZN, IGL, KLHL5, PLXNA3, PLXNB1, SEC16A, CREBBP, CAMK2N1, ZFP90, ZNF529, CDCA5, LAMA5, XKR4, FSIP2, RNF44, TRA, FGF3, PPP1R14C, EBF1, POU2F1, TACC2, SHISA7, PITPNM2, RNF40, TMCC2, GMIP, CEP164, PHF8, ATXN2, ZNF418, KIAA1958, FKRP, TMEM91, EGFR, CDON, CDH12, SCN3A, GAL3ST4, GPR21, TRDMT1, BCL2L15, VAMP2, CSMD2, CNNM3, TTLL7, VSTM2A, KCND2, L2HGDH, PRRC2B, RCAN2, ARK2C, FAM193A, MCC, SH3RF3, AMIGO3, ATP9A, KMT2A, SLITRK3, PIAS3, NUP214, TVP23A, FBH1, MTUS2, UBE3B, MRAS, ANKRD10, DNAAF9, MYL5, KANSL1L, PRMT9, ZNF608, SV2C, FGF9, ZNF562, NAA30, GREB1L, GRIA2, TMTC4, CUX1, MAML3, TBC1D17, MLLT1, C10orf67, PTGR3, CRMP1, SRRM4, FICD, IGSF9B, RNF113A, GAD1, ACVR2B, AOAH, MAP3K12, SAMD4B, PCDH7, BSN, CREB3L2, PRDM2, LINGO1, C16orf46, USP54, PCNX2, ZMYM1, ALG13, CRYBA1, MAST1, ZNF580, CTNNA2, RASA2, KCNA3, ZDHHC21, FBN3, PRKAA2, NOS1AP, KLF16, NRXN2, PUM2, PLPPR2, TNIK, RTTN, MAU2, CHSY3, GALNT18, SPEN, RELN, RNPEP, BIN3, ATF7, CEP43, CIT, PRR12, MAMDC4, MAGI2, PSD3, CFP, AKR7L, RAI2, VGF, CASTOR2, ARHGAP39, ZSWIM5, SLC12A9, PPP2R1A, SS18L1, GPR173, DISP2, CHRM3, UBE2E2, ARID1A, ZNF780B, ISLR2, TRMT44, ST3GAL3, IRGQ, SRRM2, TASOR2, NPDC1, SLC20A2, FGF18, DIXDC1, MCF2L, TUB, FARP2, SH3GL2, SYT7, TACC3, DMRTA2, FHIP2B, C18orf54, USP6NL, ZNF793, MYADM, C1orf226, TTLL5, GRM4, TRPM3, MLXIP, ZNF211, NCOA2, ERO1B, MCTP1, GALNT16, PLA2G12A, SPINK5, AOPEP, NKAIN3, BRWD3, CEP250, TENM3, HMGXB4, ZSCAN23, USP32, WDR26, BTBD19, CENATAC, PHF21B, SDK1, KCND3, WBP2, CHD6, LZTS3, SSH2, SLIT2, ADAM20, MAN2B2, SRGAP2, ABCB6, GALNS, INTS6, GPC6, TBC1D5, KDM6B, ANKRD36C, PHKA2, ETV1, ADD1, GDI1, PPM1K, DCLK2, LRP1, ANKRD36B, MRTFB, NBPF11, SMPD3, PURG, RIC3, AKAP13, PHLDA1, SLC22A5, C21orf58, LRBA, USP49, HARS1, SEMA6D, LRP2, SCUBE3, ERCC3, PACS2, TMEM121B, SYN2, MGAT5, ZNF462, RAI1, CHD2, WTIP, XKR6, PLXNA2, FYN, KLHDC10, WDFY3, WSB1, FBXL17, STRN4, POM121C, NKTR, CRYBA4, PPP2R2C, NRXN1, FOXP1, POLR2A, TRIOBP, KCNC1, ARHGAP36, SETD5, ZNF746, DCC, DOT1L, ZNF875, TIAM2, TARBP1, ANKRD52, FIGN, ING5, EFHD1, JAKMIP1, TBC1D22B, MCPH1, SNRNP48, SLC7A6OS, HELZ, PTPRM, WDR17, B4GALT6, ATP6V0A1, RAD54L2, INPP5J, RAD51B, CDIPT, ZCCHC12, PRICKLE1, TMEM161B, MDM4, SPRED2, RALGAPA2, TNRC6A, AARS2, NVL, LRCH1, PPM1B, ACIN1, NEGR1, PSTK, WDR33, GAB1, CHPT1, PTPRD, CCSER1, NDRG1, GALK2, PARP6, CHPF, TMX4, ZNF467, DHX38, GLG1, SEMA6C, LMO1, NMRK1, TRIO, KCNMA1, SH3BP2, ID3, ULK1, SPIN1, ZNF235, ASXL1, ZNF503, LSAMP, FAT3, GABBR2, FAM227A, ING2, MGAT4C, FHIP1B, HIVEP3, ASXL3, MITF, TBR1, FAM193B, EXOG, VPS13C, POU6F1, EIF4EBP2, CLVS1, MARCHF6, TMEM94, PDYN, DGCR2, CELF3, DOK5, SMIM14, ZNF33A, GSDMB, GLYR1, EGR1, RUNDC3B, POGZ, KIF1A, SGK1, NOL4, NALF1, CHIC2, GLCCI1, FAM168B, LIPE, ZNF738, CDKN2D, GRIK2, RIPOR1, AXIN1, GARIN1A, WDR90, BLCAP, ZNF316, LYPD1, ATG13, XPO6, MEST, SBK1, ATP7A, APBB1, CCNB3, CTDSP2, IKBKB, NFYC, SF3B4, SEC31B, CRYBB3, CRYBB1, PIAS2, LOC105373071, G6PC3, NFASC, ENOX1, KIFC2, PHC2, PHF2, KMT5C, TSHZ2, SPNS2, XKR7, PALD1, SLC41A2, TMEM232, DCX, WNK2, MATCAP1, APLP1, KDM5B, MAFG, RORA, RBFOX1, BAIAP3, POLI, ZMAT1, MOB3A, FAM222B, BICD1, PCDH17, MDGA2, MEF2D, DLGAP4, SYNJ1, LIME1, MAP3K4, PDE4D, DIP2A, PFKM, DLX2, ZIC2, FNBP1, BCL11B, SNRNP70, LYST, ZNF846, VCAN, SAMD5, MAST2, PGAP1, BCLAF3, NBPF26, TSEN2, CMC1, CRIPT, ZNF335, MAP1LC3B, XRCC2, ZNF382, RGS6, ANO8, YPEL1, PAK4, USP11, NOVA1, FAM219A, SPTAN1, APOLD1, FAM110A, KDM1B, ARIH1, SETD1B, TTC17, MDH1B, UBAP1L, UNC80, STAT2, TUBG2, AUH, STXBP5, INPP5E, FGF14, SULT4A1, IRS2, ECE1, KLHL25, ZNF318, CCDC57, MORN3, GOLGA8A, ZNF559, TROAP, MRPS10, CACNB3, NCKIPSD, GTF2IRD1, BAHCC1, PAK5, LHFPL4, DGKQ, EP400, NRXN3, RPS6KA2, NCAPH, MEMO1, SLC38A7, PIGG, WHAMM, TMEM225B, HIPK2, ABCC5, TSC2, YAP1, ASTN1, TNRC6C, ARMC2, SKI, CHP1, NCOA1, SHANK1, PCDH9, JUP, MAF, NYAP2, NECAB1, RTL5, PBX1, RAB33B, CRTC1, ADGRL3, ZBTB20, AAK1, MAGI1, OLFM2, SHISAL1, ANKZF1, NCK2, KIFC3, BCAR1, SZT2, ZMIZ1, ATP2B4, STK32B, CPLX2, HOOK3, MED26, PRKCB, KRTCAP3, BBS1, DCAF16, OGDH, TRIM66, HS6ST3, PXDN, PTPRS, PIANP, PRRT4, GPATCH8, MICU3, SLC35E3, SIK3, AHI1, CASZ1, MPPED2, SST, RBM5, EFCAB5, ZNF587, LRRC3B, SBF2, ARX, BACH2, SLC6A16, SATB1, APC2, ZNF124, ARHGAP32, ROBO1, TRPC1, KAT6A, HSF2BP, RFX1, TSC22D2, IKZF4, RPS6KA6, CCDC157, B3GALNT2, ANK3, BRAT1, RNF38, PRKCA, CFAP298-TCP10L, MAPRE2
Column: 13287_2024_3818_MOESM1_ESM.xlsx-ENTA11vsAD_up-Id

Genes (802): CDCA7L, ALPK2, PSMB7, SLC25A21, MRPL33, RBM34, CWC22, ARL6IP5, APH1A, MAGED2, CDV3, DUT, IRF3, SMC3, TCEAL7, EMC6, HSPH1, EPRS1, TIGAR, SESN3, NABP2, OMA1, CDKN1A, RPL21, LUC7L3, TFRC, BAZ1B, USP16, RNASEH2B, SPAG7, GYG2, CCDC149, TADA1, TMEM126A, SNX3, XRCC6, ADSL, CFDP1, CAPRIN1, ORC3, FAU, ATP6V1G1, TSLIG3A, UFC1, THAP12, FGFBP3, PRRG1, RPL35, FIP1L1, PSMD4, GLO1, KARS1, SMPD4, PCBP4, EIF3H, ACTR6, PTTG1, RPL34, NARS1, PWWP3B, PRP4K, KIAA1586, FNBP1L, ZC3H8, DYNC1I2, RIOX2, ORMDL2, LIX1, RAB10, BANF1, EIF3A, FAM181B, CDKAL1, CLGN, PA2G4, MRPS21, WDR25, TRIM14, SARNP, RPL6, SMOC1, SOD1, CCDC25, SEC11A, YKT6, HSPA4L, USP33, TSPYL4, LTV1, CZIB, IFI6, SRSF3, GOT2, XPA, DNAJC2, PPIB, RRP15, GLE1, RPS11, MARS1, ADCYAP1, EMC7, RPS15, AMT, COMMD6, COMT, RHOF, TCEA2, TRAF3IP2, UBE2N, PYCR2, GSPT2, RESF1, KCNJ4, NACA, FRZB, NDUFA2, CFAP210, PSMD7, NOP9, LNP1, ESD, VCF2, MED24, UQCRH, ZNF879, TARS1, GPT2, TPM3, RANBP6, KIF16B, IL11RA, RHOBTB1, NEDD9, NELL2, HMGCS1, RPS6KB2, TRAPPC6A, CIAPIN1, ZCCHC10, UQCRB, SLC20A1, ARL1, RWDD2B, MAP7D3, CD63, ZFAND6, IL6ST, TMEM147, DDIT4, RPS10, TMED9, PSPC1, CTNNAL1, MAN1A2, EPHB3, PPP1R8, RABL2A, TFAM, NPTXR, CENPI, UBE2E1, ZIC1, RFC1, IPO4, RPL14, RPS14, IARS1, ZRANB2, IFITM3, DYNLT1, UTP14A, ATP5MG, NIPSNAP1, CISD2, USP51, RPL27A, MZT2B, RPS21, IL18BP, MLF2, SELENOF, DGUOK, HSP90AB1, IER5, SLC16A9, XPOT, CENPQ, IGFBP2, H1-4, MNS1, CDC7, RPL15, CMTM6, BACE1, CFAP97, DNAJC19, ATP1B3, JMJD8, C12orf75, ASF1A, NAMPT, ATP5ME, ZNF184, SNU13, CDK4, FCF1, GPHRB, TOMM22, ESF1, RBIS, DEGS1, SLC30A9, NDN, TTC1, PGM3, FBXO7, SDC1, SF3B5, RPL27, TMA16, CCDC59, SDAD1, FOXN2, RPS29, EIF3E, REST, MRFAP1L1, RPS25, NOP16, HMGCR, ATF4, TKT, FANCB, HAPSTR1, RAP1B, TPR, EPS15, SRSF5, PLA2G3, SLC2A3, RPL31, MCM2, DCAF13, BZW1, BTAF1, NSD1, EIF4E, RBM23, RNF7, EIF3G, MSRB2, FDXR, PSMC3, GORAB, RPL18, LAPTM4A, SIGMAR1, NOL8, RNF167, BBC3, RPS12, EIF3D, HNRNPC, PNMA1, NDUFC1, NFYB, EEF1B2, CMTM7, SEPTIN7, ARMCX5-GPRASP2, MTDH, TMA7, DFFA, METTL1, DNPH1, TMED2, UEVLD, MAGOHB, BUD23, CANX, DLK1, RBM8A, ASCC3, SSX2IP, RPS5, TYW3, EXOC8, NIFK, CSE1L, CCDC112, RBP1, PANX1, RPS24, TBC1D31, GADD45A, PNMA3, EEA1, EIF3M, STYXL1, MRPS15, LSM8, FHOD1, RCN2, MARK4, SELENOH, RPN2, RPL22L1, MAP9, ZNF678, POMGNT2, MCM4, MCTS1, RPS3A, UBL5, CKAP4, RABEPK, VWCE, GPATCH4, PFDN4, ELOVL5, SHLD2, CLEC18C, DSE, MPPED1, USP1, SCOC, CDC5L, LAMP5, SMS, MYO1B, GNL3, ANAPC13, STK16, MYL9, HNRNPLL, ARL4A, SHMT2, ATP5MJ, CTDSPL2, CEP290, ARFGAP3, PSMC4, NSA2, SNRPC, PCOLCE2, SRSF7, RPS15A, ROBO2, SCD, LOC102724023, HMBS, CCT3, ZMAT2, NDUFB3, NDUFS2, RPS6, ODC1, PNN, ADAM15, TUBB4B, ZNF473, EDNRB, RIN3, NDUFC2, RPL41, HCCS, PEBP1, EBNA1BP2, SCLT1, CD2BP2, MATR3, PBDC1, IKBIP, PTP4A1, SEC11C, SERBP1, TMEM14C, MOB1B, SLC25A19, DNAAF10, SLC25A13, UBA1, PSMG4, LMAN1, MRPL30, POP7, CEP57, MT-ND6, PCNA, MCUB, APTX, LIN28B, TMT1A, ATE1, BLOC1S2, NDUFAF8, CSKMT, CCT4, ABHD13, GATC, ELOVL2, SH3BP5L, DYRK2, PAPPA, CLMB, FAM216A, BUB1B, GARS1, CETN3, BOLA3, TRMT10C, PNCK, WDR89, HMGA1, SPECC1, MRPL12, TIMM8B, SPAG16, H4C3, DNTTIP2, TP53BP2, PSMA5, FASTK, PLAAT3, MTHFD1, HDIP1, BTBD17, PCSK9, RPL4, TOP1, AIMP2, RBM27, RPS27A, PRR7, U2SURP, PLS3, ATP5MC3, MMUT, PRPF40A, DCTPP1, MSH2, MRPS12, SLC2A8, SLC39A6, NSDHL, IMP3, TUBA1C, TMEM14B, RPS19, MSL3B, MORF4L2, METRN, RPL37, SUMO3, C1orf21, NMU, ROM1, LDHB, UBE2D2, RPS4X, WASHC3, MED27, SDE2, NDUFAF2, RPL19, NUDT11, PTPRZ1, PSMA7, YARS1, NUDT10, RPL9, TMTC3, URI1, PPCS, PPIL4, DNAJA1, PJA1, CCT6A, PNPT1, UTP6, PPIG, FUBP1, TAGLN2, DDX21, CALM2, AK2, PARS2, SLC39A10, LITAF, CAND1, NOC3L, UBE2D3, ANOS1, RPL11, MBIP, RND3, GALNT1, POLE3, PROS1, RPF2, ABRACL, GOLIM4, RECQL, HDAC2, PHLDA3, HSP90AA1, SSBP1, FAM107A, MTIF2, ERH, UHMK1, MECOM, KCTD3, MRPL48, DIPK1B, KCTD2, RPS27L, LTN1, BTG1, ARPC4, SBDS, AASDHPPT, DDX18, CDC37, PRSS33, CCDC86, RAMAC, SEC61B, RAI14, FBXO34, SLC2A1, RPL32, HMGB1, SERPINE1, SOX1, CAPZA1, GNL2, PLTP, PALS2, RACK1, NOL7, ATP6V0E1, MRPL40, DHX9, LAMTOR5, MSANTD4, COPB1, PRMT1, PPP2CB, RNF181, ADH5, PRPF38B, PFDN5, B3GNT2, SIVA1, RPL38, ESCO1, TAF7, PRKD3, TUBGCP4, SPINDOC, RPS7, RPS3, OSGEPL1, MED8, FADS1, NKX2-3, ARL3, BIRC2, NOC4L, COIL, DNA2, URGCP, PABPC1, HEBP2, MAGOH, POLR2E, NME1, CCDC90B, PAK1IP1, ATRAID, AMZ2, AEN, UBXN6, COA6, ZNF593, TCEAL8, PSMA4, RPL26, NGDN, MFAP1, CCT5, MRPS33, HMGN2, SSB, MED18, PYCR1, STMN4, COX17, PGRMC2, DEK, NRIP1, TOMM34, ZBTB41, NDUFAB1, EDF1, TOMM6, KLHL15, GNPDA1, MRPL21, HOXB5, FEZ2, GTPBP4, MSMO1, NXT2, ZC3H15, HTATSF1, YBX3, HES4, PGRMC1, PRELID1, PNMA6F, MAGEH1, PTPN11, ZMAT5, RPL24, CENPV, CAPZA2, ITSN1, GPD2, ALG5, RARRES2, KIT, ABCE1, H1-2, SRP72, IPO5, NUCLEOLIN, NAT10, THYN1, KIF1C, RPL36A, MED28, BCLAF1, SYNCRIP, PIBF1, DUSP16, ATP5PF, ENY2, M6PR, RABGGTB, LIG4, INSIG1, TMEM43, RPL3, BOC, DHX32, NEK2, PYGO1, ACOT13, HSPD1, SLC16A1, PPP1R15B, PNO1, ZMYM4, ATMIN, ZNF428, S100A13, GEMIN6, MPHOSPH10, RAN, PRPF19, AHSA1, PIN1, HYPK, RRM1, NDC1, TIMM9, SRP9, LIMA1, TMCO1, TAF5L, TRIAP1, SRPRB, HSPE1, DNAJB1, CPD, ZMAT3, FBL, ORC5, NDUFA5, SFXN4, MT-ND3, CACYBP, G3BP1, RPL8, MT-ND5, ENOX2, TOMM5, RPL10A, PCBD1, ATP5PB, TRMT112, RPL35A, TXNDC17, ELOVL6, IDI1, DDX10, PNMA6A, FLRT3, TPPP3, CYCS, TMEM256, PKIA, RAB11FIP1, COPRS, CEBPZ, KIF18A, ZNF511, ACBD7, POLR2B, AK4, FAM111B, HADH, EIF1AX, PURA, PSPH, CCT8, SOX3, NDUFB4, RPS23, ATAD1, TSPAN14, YTHDF3, TOR3A, KIAA1143, LRRCC1, TEX15, ZNF628, NPM1, RANBP2, CDC42, EIF4A2, RPL23, SLC25A11, SLC1A6, DIMT1, LRRC17, SUPT4H1, EIF5B, ABCC4, NDUFS4, RFC3, RRAGD, TSPAN6, SETSIP, SLIRP, RPL13, PFDN1, MVK, MORF4L1, SMARCA5, TWF1, ANP32A, ACSL3, NUP107, C11orf58, ACAT2, TCEAL9, RLIG1, PDHA1, PREPL, FDFT1, PTGER3, SUDS3, MIIP, FUNDC2, PSMD10, ZFR, SRP14, RND2, ZNF644, NOP58, MRPL20, TAF10, KIF20B, MBLAC2, MCRIP1, BTG3, PAQR7, NOL11, POU3F4, CCDC77, LYRM4, HSPA8, TIGD7, BLVRA, MRPS7, USP44, CCT2, RPL30
Column: 13287_2024_3818_MOESM1_ESM.xlsx-ENTA11sAD_down-Id

Paper: PMC11227723
